Paper: PMC12595411 (part 1 of 5)
Source: Rummagene, which extracts columns of genes from supplementary tables. Genes are given as human symbols even where the study used another organism, and not in the table's order.

Column: pnas.2510060122.sapp.pdf-2-Target
Genes (7): CNN1, ESR1, ACTA2, SRF, MT-CO2, GAPDH, PGR

Column: pnas.2510060122.sd01.xlsx-T-HESC_DEG_siSRF_vs_siNT-Gene
Genes (561): GTF2H2C, GAS6, ACTG2, EXTL1, RASGRF2, CAMK2A, LYPD1, TLR3, SELENOM, TENM2, STK32B, LRP1B, GAS7, TLR2, ID3, CCNB1, ZNF681, COL10A1, MICAL2, UBE2T, ASPA, ALDH1A3, GBP4, P2RX7, BMPR1B, IRAG1, SYTL2, MASP1, STMN3, SEMA6A, HSPB7, TCEAL3, IL4I1, RASL11B, CA12, SLC25A19, PTTG1, NFIA, SLITRK6, PALLD, TPM2, LMNTD1, CENPA, SRF, RRAD, SRGN, IL22RA1, NFASC, COL14A1, EPHA4, ANOS1, FBN1, H2BC21, PLXNB3, SPEG, ATP2A3, TMT1B, FZD1, TSPAN2, NEFM, GALNT6, GFUS, OGDHL, OLFML2B, FAM167B, GDF5, PANO1, LCTL, FSCN2, TMOD1, CD274, MEST, RAD17, LOC124903206, CAMK1D, IGF2, COL5A2, ZNF853, SLIT2, MAF, MX2, POTEE, HAPLN1, P2RX6, MYL9, DOCK4, SLC7A14, FJX1, EGF, GREM1, HACD2, STAT5B, EVI2A, GDPD2, DEPDC1B, ADGRG1, BMF, HAS2, DACT1, ZSCAN5A, PROX1, CDC25C, GCNT4, SYNPO, SERTM2, ZFHX3, TMEM102, SORBS1, TPM1, TMEM47, DOK6, SH3D19, DST, TCF7, SLITRK5, BIRC5, PRR15, AP1S3, LIMS2, RELN, ACTN1, PLXDC1, ANKRD34A, CHSY3, IFITM1, OLFM2, AGT, STAR, SLC16A6, ZCCHC18, SOD3, MSRB3, CSPG4, HPSE, KLHL30, TUBA4A, MTUS1, PFKP, SLC19A2, GGT5, HIPK2, RAB11FIP1, MAP1A, ADAMTS4, CCN4, RAB33A, CHI3L1, PPFIA4, NEXN, PDE10A, TMEM130, SIX2, ANXA6, APOD, INKA1, TMEM132B, TSPAN15, AVEN, PAQR5, RNF128, LYPD6, LMOD1, CSDC2, RASGRP3, ICAM5, CCN2, TCEAL4, TENT5B, LGALS9, DSTN, KANTR, ARTN, FOXC2, SYNPO2, ATM, PLCB4, PTGIR, ALG10, KIF20A, BSN, ACTC1, TPSG1, TRPA1, TPD52L1, ADAMTS14, IGFN1, BUB1, GPC4, PCDH19, DPEP2, LAMA1, GPR17, NR4A2, CLSTN2, IGFBP7, MYH7B, EPSTI1, FAM43A, NUF2, COL11A1, FBXO32, MYLIP, SSPN, SACK1D, CLGN, CD163L1, CDCA8, GPRIN3, SERPINB7, AQP3, PSG3, MAN1A1, NOMO1, TSPAN10, STRA6, FBN2, KCNMB4, RHOJ, UBE2C, RAMP1, AMIGO2, NPAS4, PLCL1, SEMA7A, GNG8, EML1, NBPF3, RCAN2, PREX1, ARNT2, RTKN2, PDLIM5, CLDN1, CD36, PADI2, MXRA8, APOE, RAB39B, ST6GALNAC5, GLIS3, ACTA2, RASA2, MYO15B, FGF1, SCARF2, ADORA2B, NCKAP5, LRRC32, MYO1E, RAB31, SORT1, SLC52A1, JCHAIN, TNC, CUBN, DUSP1, KCNJ2, TGM2, SLC35F3, TFAP2A, RGS9, SCN3B, MFSD6, CORO6, SLC20A2, ESM1, PLIN4, PLEKHG1, TNFRSF10C, GBP2, FAT1, ACTN4, ATP10A, CNN1, GRIK2, CRISPLD2, RDH10, GPR39, PTPRN, ADGRL3, DKK2, PTPN22, RIN1, PHLDB2, TUBB3, GIMAP2, ITPR2, CCDC81, TGFB1I1, SAPCD2, TLE3, ACTR3, PDE4B, SDK1, CCR7, MYL6, OGFRL1, PAPPA, AKR1C1, HSD11B1, TENM4, AKR1C3, OSR2, NDUFS5, TLL1, IL7R, WFIKKN2, HTRA4, INHBA, CFH, ADIRF, CEMIP, ELFN1, CSRP1, HIVEP3, PDZD2, CPE, PODXL2, MAFB, SMTN, BAALC, KANK1, NFATC1, SEMA3A, DNAI3, LCE2A, ETV1, OTULINL, MYH9, MAP2K3, NEURL1B, FABP3, MTSS1, GPR183, AMZ1, CACNG4, COL19A1, PLK1, DLGAP5, DEPP1, PLAU, GREB1L, SGCZ, ABCA6, LCNL1, ELFN2, PLEKHA6, PDCD1LG2, GABRE, ADAMTS19, ALDH5A1, ENAH, INSYN1, SPHK1, GSDMD, C11orf96, DLL4, HES1, NR4A3, PODNL1, PPP1R12B, CDC20, ACTB, CSRP2, SPRY1, SAMD12, HMMR, CDHR3, ST3GAL5, CBFB, DES, DIRAS1, TP53INP2, PTGER2, DDAH1, TRIM58, RNF144B, VASH2, PDLIM7, FLNA, RIMS1, DCBLD2, CHST11, NR2F1, CLIC1, CATSPERE, PLCL2, FBXL22, PAQR6, FRRS1, CDH10, OXTR, SULF2, HDAC5, PPP1R3B, DPY19L3, ZNF281, ICAM4, ITGB3, LOXL4, ST6GAL1, SPINT2, CRYAB, WNT2B, B4GALNT1, ADAM19, CLIC2, FRAS1, MCAM, C1orf198, HTR1B, SIPA1L2, B3GALT2, MAP3K8, SBSN, TROAP, CAP2, G0S2, RGS4, CDK15, TAGLN, TOX, IGF2BP3, TPX2, SHCBP1, KIF5A, ATCAY, CHAD, LOC124906236, RBMS3, TCEAL1, EPB41L4B, CRYBG1, IGDCC4, PLXNA4, PIMREG, FBLIM1, PTPRD, RASGRP1, NTN1, LFNG, PLPP4, HSPB1, LUZP2, BEX1, CEP55, BDKRB2, RNF144A, SFRP1, TMT1A, RGS17, MRGPRE, TRAF5, TPM4, SOX9, TENT5C, PPP1R14A, MME, ANKRD1, TMPRSS9, MAP3K21, BMP2, EGR3, PHYHIP, FLNC, ROBO2, KCTD16, SHISAL1, YWHAG, PCDH9, BMP2K, FGF9, KLHL38, VASP, ZNF704, A2M, CAP1, PSRC1, HAP1, HSPB2, KANK3, GDNF, JPH2, AKR1C2, ARL4D, THBS1, MMP10, TGFBI, IGFBP5, ZNF365, ASB5, AURKA, LAT, DNAJC6, RASSF3, ERMP1, CKB, ISM1, FCMR, GNB5, ABCC9, ABCA9, APCDD1, GAREM1, HMGA2, MGP, LOC124901001, RAB27B, ENPEP, CCN1, CPA4, ADORA1, PLEKHN1, MEF2C, PDE4D, SLC37A2, RNF152, NHSL2, SLC1A2, FZD7, PTGDS, CREB5, EVI2B, SMG1, EDN1, ACKR4, PHLDA1, SCD, KRT34, PLCH1, CSRNP3, IQGAP2, GPRC5A, SLC7A2, FAM124A, DCN, PRTG, WFDC1, ITGA7, GRK5, TNS1, FAIM2, TFPI, NDRG4, DUSP2, CDC50A, TP53I3, DIO2, CD83, PRRT2, LSAMP, PLCG2, PLCXD3, NIPAL4, TRIM46, BCHE, CCDC102B, MBNL3, EGR2, SPOCD1, CACNA2D1

Column: pnas.2510060122.sd01.xlsx-ME-HESC_DEG_siSRF_vs_siNT-Gene
Genes (414): FICD, TCEAL4, SLA, GCNT4, HR, TMEM130, KLF7, PPL, HSPB6, ARPC5, CNTN4, MRGPRF, POSTN, MAP2, MAF, FBLIM1, PLAAT4, TMEM47, RASL12, LRRC32, FERMT2, CD55, SPEG, NABP1, CCN1, KATNAL1, CDA, HSPB7, ETV1, CDIN1, SOCS4, SCN9A, TMEM50B, DIPK2A, DDAH1, H2BC21, ADGRG1, CHI3L1, ATP8B4, SPRY4, CSRP1, GBP4, KCNMA1, MYL6, MBP, SCD, CRYAB, SLC35F5, B3GALT2, GBP1, ZNF704, ALDH1A3, MSRB3, NFATC1, RIN1, ACTR3, SEMA3D, EPPK1, S1PR1, ICAM5, CAPN6, ABHD5, TPM2, ADAMTS1, PDZD2, S100A4, HOMER1, GPER1, MMP1, VASP, NEFM, IGFBP3, PCDH10, VCAN, IQGAP2, DGKI, PURG, PLXNA4, CCDC170, PFKP, HSPB2, EGF, AMMECR1, DUSP6, TRIM46, ALDH1A2, WFDC1, SORT1, PRPF31, PTAR1, SMIM13, SH3BGRL2, CEND1, TGFB1I1, PLXDC1, SLC4A8, PLAU, BMAL2, VKORC1L1, CLCN4, NPTX1, RGS4, PDCD1LG2, OXTR, NRP2, MEST, NDRG4, TSPAN10, PODXL2, TPD52, FAM43A, UGGT1, FGF1, MCAM, CBR3, TENT5B, PDLIM7, KIF5A, GOPC, PLCL2, LPCAT1, ARRDC4, SYT7, MYO7B, GRIK2, KCNN2, ADRA1B, HSD17B2, ACTA2, NEXN, MANSC1, DMKN, CORIN, CLEC3B, OLFML2A, INHBA, GBP2, IRAG1, INHBE, LOC102723996, CCN4, FAIM2, TIPRL, FABP3, TRPC3, PRSS35, LRRC58, PPFIA4, DIXDC1, TNC, SETD7, COL8A1, CNN1, SYT1, SCIN, AKR1C3, LRRC2, CCDC81, ACTC1, FGF2, TCEAL1, CHIC1, NRAS, UCHL1, PITX1, PREX1, IMPA2, MYADM, ITGA7, TRIM55, HMGA2, FLNC, TVP23B, TRPC4, MFAP4, GALNT6, RASGRP3, ARSI, LRRN3, PPP1R3B, GINS1, LDAF1, SSPN, CEP170, FGF7, E2F2, CD200, RNF152, ARL6IP5, CST1, CRISPLD2, LFNG, TMEM170B, PRUNE2, RHOU, PLIN4, CCDC32, FST, PRELP, SRF, PIK3C2B, MTFR1, CNTN5, IGFBP5, EGFL7, WNT9A, BMF, CD34, RNF112, FAM3C, ZDHHC21, EGR3, CSPG4, SPOCD1, STK17B, MIB1, CDCP1, PPP1R12B, ZFHX2, HBEGF, PLB1, BIRC3, GLIS3, SPRY1, IGFN1, KLHL38, PDE4B, ACTB, RUBCNL, RORB, CFH, FAM124A, LHFPL2, TENM2, FBXL22, ACKR4, NEK7, KIAA1755, PCDH9, SH3BGRL, PDE10A, NPR3, CKB, BAALC, ANKRD1, PDK4, DPP4, GAREM1, PLCH1, FBXO32, YWHAG, FLNA, SH3RF2, JPH2, COL19A1, AGK, NEFL, RASGRP1, AK5, ANK1, RSPO3, DLL4, MYO7A, SFRP2, TGM2, SCOC, ANGPT2, B3GNT5, RHOJ, KRT34, CDK15, PHLDA1, IP6K3, ST6GALNAC5, ART5, CASS4, EDIL3, CSDC2, POTEE, TRAF5, SESN3, RGS9, CAV2, INSYN1, RARB, GPC4, JAM2, CBLN2, BMP4, AVEN, A2M, MET, BEX1, NIPAL4, ASMTL, CA11, APOE, LCP1, TUBB3, KCNK15, CDC50A, KLF15, TMOD1, IL17RB, SBSN, ACTN1, CNTN6, KRT17, LMOD1, SYNPO2, SHISAL1, TTC8, PLEKHA6, TTC19, DEPP1, KIRREL3, WNT2, MFSD6, SLC2A13, MYPN, P2RX7, ABCA9, ACTG2, MINDY2, HERPUD2, ALS2CL, CBFB, HSD17B6, CDHR3, NPAS4, PODNL1, PPFIA2, LMCD1, TPPP3, MGP, TAGLN, CAMKK1, TRPC6, B4GALT6, SLC1A4, LAMA1, NHSL2, COL11A1, PTGER3, TPM1, HTR1B, STAMBPL1, WNT2B, CCN5, TG, SPP1, RAB33A, ID4, PRLR, IL7R, F2RL2, SYTL5, CRYZ, TGFBR1, LOC124906255, PIM1, RASGRF2, DSTN, C11orf96, MYL9, KRT19, MBNL1, GPR143, PTGFR, CCN3, SLC41A2, MAMDC2, CA12, CFL2, DUSP1, TSPAN15, ASS1, PADI2, AKAP6, MZT1, OSR2, FZD1, CD24, POLR1F, SERTM2, PTPRN, F3, C12orf75, APCDD1, SDC1, ROS1, ISM1, TINAGL1, SYNGAP1, ABCA4, E2F1, CHST11, DES, VTN, IL33, ID2, RASA2, CCDC102B, PLCXD3, PID1, TNS1, TCIM, ABCA6, MAMSTR, IL34, LIMS2, TENM4, JAKMIP2, PHYHIP

Column: pnas.2510060122.sd11.xlsx-Endothelial_DEG-human_gene
Genes (997): SLC35G2, PPP1R35, GBE1, LMNA, VEGFB, JCHAIN, NR2C2AP, APLNR, SERPING1, RHOB, ORC6, VMP1, MAP1B, KIFC3, NKAIN3, COL1A1, SGMS2, TSPAN18, VAMP2, FGFR3, TMTC1, BTBD19, SLC19A1, CSRP1, DCBLD1, EGR2, LRRC32, VMA22, FOXO4, KLF2, ZNRF3, ZNF749, LSMEM1, TACC1, SNAPIN, GIPC2, PPT2, DIMT1, CD58, SMIM24, CCND2, AEBP1, HOXA7, SLC40A1, SLC4A8, POLA1, NENF, LAMC1, TAPBPL, FCN3, DNAJA4, EMP1, SLC15A2, NEURL1B, PLLP, ZNF267, LRG1, HSPA8, H1-10, EMP2, DPH5, PRRG4, NIP7, SFRP1, ALOX12, CNN2, NLE1, PRR13, EFNB2, FXYD6, TUBA4A, NOP16, DNPH1, PUS7, HTATIP2, ENPP2, SCHIP1, SRP14, TUBA1A, CXCL2, GALNT18, IFITM3, FKBP5, NPDC1, CHAF1B, AVPR2, BGN, CDKN1C, CLEC3B, IL15RA, NOP53, UBL7, NUP43, NFKBID, CTSH, TUSC1, TUBB6, CCDC68, ZFYVE21, KDM5B, TXNRD2, TAF1C, EIF2B3, TM4SF1, DUSP4, RPP38, KANK4, LYSMD2, MALL, IGFBP4, ACER2, NPNT, HES1, CEBPB, VEGFC, IFRD2, IRX3, PROCR, PLEKHF1, KRT18, TPM2, ANGPT2, ATP2A3, LACTB2, CYB5D1, MANF, TPPP3, SLC3A2, FKBP2, LIG1, ASS1, SH3RF3, SLC43A1, CNFN, DNAH6, KNTC1, PLA1A, NIPAL3, TRIP13, BATF3, NPTX2, RAMP3, MYOC, EDN1, EFEMP1, PHLDB2, PLAUR, EML3, LOXL2, THRB, SPR, GPER1, UBE2H, CHCHD4, MEDAG, CLDN4, CD79B, CCNJL, RANBP1, PMEPA1, SH3PXD2A, MYADM, HSPA2, CTXN1, EXOSC2, BCL6B, PER3, TRIP10, SLC4A7, THBS1, ISG15, IP6K2, CCDC3, CDKN1A, KITLG, SDHAF1, IFI27L2, B3GALT6, LBP, ARL4A, CHKB, EVA1C, KLHL24, CA4, CPE, ICAM4, MET, ID2, PRMT3, MICU3, RNASE1, GDF11, ART3, BAIAP2, EGLN3, SLC12A8, AP1G2, COL5A1, GMPR, NGDN, PALD1, GAS6, SHISA4, GPR146, HSPD1, SERPINB8, PDRG1, RCAN2, TIPARP, VCAM1, SHC3, MMP15, TIMM10, SLC22A23, PRICKLE4, CISD3, PTPRS, SPHK1, NOP58, TFPI, NOLC1, MCM8, NRP2, HID1, PLCE1, ERGIC1, H1-0, CCND1, RASSF2, STK39, NRGN, ADM5, GINS1, XRCC2, TMEM14A, HYOU1, ATXN1, CCL4, HPGD, MAP4K2, ZNF618, HOMER3, SMAD7, LIPE, IGDCC3, COL23A1, CH25H, TPM1, SMAGP, DACH2, AZIN1, CD52, POGK, TMEM54, SCGB1D2, CUTC, PDGFB, SMAD6, HAS3, SRGAP1, HEY1, C11orf96, ITM2A, TMEM80, SMPDL3A, AFAP1L1, PHLDB1, ESM1, S100A4, STARD4, ORC1, RMI2, PPARG, ANGPTL4, TMEM97, FAM110D, TGFB2, TTC9, ATP8A1, SYNGR2, ITGB4, TNFAIP2, PDLIM4, IFITM2, TNFAIP3, PELI2, NREP, TMT1A, MXI1, IFNGR1, ZC3H8, ENTPD7, TMEM150A, ARHGAP18, REC8, ENDOD1, SNCG, EXOSC7, MIF4GD, CHPT1, AKR1C3, GRAMD2B, SAMD4A, LIMS2, SLC25A35, GNPTG, CHMP4B, TSPAN7, MAST2, TUBB4B, DNAJB5, LYAR, EXOSC1, DSCC1, ALDOA, INO80B, SNTG2, LTC4S, RAPGEF3, HIVEP3, MYO1B, CLU, PDE9A, PAFAH1B3, ETV1, AEN, MTURN, CD74, LYRM1, N4BP2, TPRKB, ERO1B, GIMAP5, NLK, PHYKPL, TP53I11, IFIT2, GRAMD1A, CXCL14, MFAP2, LOX, ELF3, NR1D1, SLC38A1, NOC2L, DBP, ZBTB2, CYBRD1, SLC43A2, SOX13, PTPRJ, POLE4, ULBP2, HMGA1, NTN4, DUSP23, MCM4, P4HA2, SLC5A3, MGAT4A, KIF21A, TMA16, POSTN, IER2, SF3A2, ATG2A, DNASE2, LCN2, ARAP2, ATG16L2, TCFL5, MAL, TACR1, GINS3, RHBDF2, ASRGL1, RPP40, MVD, ST3GAL6, DBNDD2, EPHB1, DRC9, CXCL12, RRP9, FADS2, CIMAP1B, CCDC28A, SYNPO, ANKRD42, TCP11L2, MMP28, JMY, KCNMB4, FLNA, PRIM1, TPRA1, SIDT2, MTHFD1, FAM167B, KL, FADS3, CLDN15, SEMA6D, CAMK4, BSDC1, ADAMTS7, TMEM47, TNFRSF11B, RECQL, CHRM3, RAB24, ANGPTL2, NOP56, FKBP3, HLA-DQB1, NUPR1, GNL3, TMEM243, YPEL1, PTPRE, DDX21, CYP46A1, RFC5, YPEL2, CLEC14A, MAP2K6, TNFRSF12A, AOC3, POLR2L, CCNG2, TGFA, MAP3K14, VASH1, ESR2, MCTP1, CELF2, TNFRSF9, FBLN1, PLA2G4C, CXCR4, SMAD3, AQP1, NABP1, CD276, MID1IP1, BPGM, FLRT2, CDH11, MCF2L, PMP22, RPA2, AK4, PGM5, KDM6B, NARF, CRYL1, MDGA2, LRP8, PID1, ALPL, MRC1, CDC6, SGK1, YPEL3, NETO2, CCL14, SHE, CRYAB, FHIT, ADGRA3, POLH, PDGFC, RPL34, CCNE1, SLC16A9, NLGN4X, PCIF1, PRKAG2, TVP23B, DAPK2, SLC9A9, PDGFA, CDKN1B, RRP8, NR4A2, SERPINE2, PRELP, TIMP3, ACTA2, RHBDD2, PRSS23, SLC25A37, SMAD1, CNBP, FOSB, OGFRL1, CHST15, ABCC4, LTBP1, MTAP, PHF5A, ZNF713, PRICKLE3, CHD3, NSG1, KAT2A, TP53INP1, AKAP12, RNF144B, SDF2L1, LAMA4, RASD1, PSMC3IP, GMDS, RFLNB, HLA-DQA1, IL18BP, SH2B2, CST3, HES4, SLIT3, GPATCH4, DGKD, TFRC, SPIRE1, SRM, RUNDC3B, FGF2, SPP1, TCEAL1, GPIHBP1, PDSS1, ADGRG6, PLXNB1, AIMP2, CMKLR1, AUNIP, F8, DLC1, TBC1D8, MIER2, MAP3K6, RILPL2, CMTM8, STRA6, HLA-DMA, NES, FGR, PA2G4, CCL23, IL32, BTG2, NUP210, EBNA1BP2, PCMTD2, TSPAN13, BAG2, USPL1, PRDM16, N4BP3, VCL, SDC1, UNG, BMF, SHMT1, WDR12, CRACDL, TLL1, PLEKHO2, LCN6, GNPDA1, RCN3, COL4A2, RIPOR2, COL3A1, TRIM47, PAXX, METTL1, HTRA1, ZNF703, ABTB1, DUSP1, RFC3, ITGA2, CDH2, LHFPL6, DKK2, MICAL2, THY1, RPGRIP1L, FLNB, GLUL, NPC2, HLA-DMB, RET, CCNE2, TEF, CALCOCO1, FEN1, CYP26B1, MFSD2A, NOP14, SPOCK1, TIMM9, CSF1, SLCO4A1, JADE1, TEX30, TET1, LGALS3, ACE, SPRY4, CYCS, RASGRP3, HAUS4, TSC22D3, NHS, EIF4EBP3, WDR75, APOL3, POLE2, DAPK1, PNP, SOX17, MACROD1, PGR, COL4A1, KLF4, NDUFAF4, CCDC80, TUBA1B, DLL1, DCTPP1, GPRC5A, NDRG2, PUS1, ID3, WFDC2, RRP12, HOXB9, PGM2L1, MPP1, MT-ND3, ARHGEF17, ITM2B, DUSP11, CHEK1, LTV1, SLPI, SLCO2A1, P3H2, TM6SF1, COL13A1, MCAM, SELE, RAD51, H2AC20, AHSA1, PLPP2, ZNF367, PNO1, PIGW, HMCN1, UHRF1, MMP2, TBXA2R, CD83, NFATC2, TRIB3, TMEM121, CTTNBP2, MOGS, RHBDL2, TIAM2, GALNT6, GFOD1, ZBP1, PTGIS, LDAF1, ABR, UMPS, BAG5, EEF1E1, GDPD1, PLVAP, B3GNT5, NRROS, NEDD9, WASHC1, CYYR1, FKBP11, DCN, ADAMTS18, KLHL3, ATOH8, TP53INP2, TXNRD3, TNFAIP8, PRODH, CX3CL1, TPST2, CCZ1B, MYO10, SKIL, SEMA4A, MRPL4, SYBU, DUSP3, FBXL20, KLK8, TC2N, LBH, MYH11, CYSTM1, CALCOCO2, DOC2B, TNFRSF21, SERPINE1, TBC1D10A, VWA1, MTHFD2, HPCAL1, GLIPR2, RCC1, EHD1, ASL, GATA2, TIPIN, BTNL9, HSPH1, PALB2, KCNJ2, RAI2, LY6E, GPX3, TOM1, NRM, LGALS1, KLF6, OOEP, SRGN, SURF1, MCRIP2, MMP14, NOP2, HBEGF, EFNA1, ARL17A, LAMB1, DYRK1B, ID1, CENPT, ROBO4, HSPA1A, PFAS, TIMM8A, RRS1, CREB5, FIGNL1, PLPP1, STARD3, HMOX1, TESK2, ADAMTS17, SDR39U1, IFITM1, STOM, CIAPIN1, TGFBR3, LTBP4, MCM6, UCK1, TINAGL1, EVA1A, MEST, PVR, SLC25A29, HSPA5, KCNQ1, HCLS1, ZBTB16, TPD52L1, NKD1, SH3PXD2B, SCOC, SUV39H2, PSMG2, MME, NHSL1, ZNF366, FAM181B, SIRAL2, RRP15, TNRC6B, BST1, MYO5A, PALM2AKAP2, HOXD3, SLC25A22, DCTD, STXBP4, RHOU, DHH, DLGAP4, SYNPO2, ARL15, ZNF710, IRF7, CFB, TRAIP, GNB1L, HIRIP3, ATIC, CD300LG, DDAH1, AGFG2, GULP1, CST6, TMEM204, OAF, SPARCL1, DGKH, IMP3, ALPK3, ARHGAP4, URB1, FAM184B, FOLH1, IGF1, MYH10, SNCAIP, PTPRF, GSN, TCF19, PHF21A, PCDH12, AGPAT2, MCM10, HYAL1, ACKR1, GADD45B, RAI14, ARL4C, ADAMTSL1, NBL1, BCKDHA, MED30, HRCT1, ZNF827, GJA4, DKC1, PDE2A, OLFM1, LIPT2, E2F6, SPRYD7, ADA2, EGR3, GLCE, GSTO2, ITSN1, ARSG, PAEP, TTN, NPR3, SOX5, SLC25A44, HLA-DPB1, MGP, FAM107A, KIT, SEMA3B, ZBTB46, COTL1, RELT, HLA-DRB5, ZFHX3, RGCC, GRWD1, GALK1, TUBG1, SRD5A3, PHLDA1, SERINC5, MCUB, POLR3G, CCSER1, PIK3R3, EVL, POLD2, LRFN4, OAS2, SLC7A5, TM2D3, ULK1, CEBPD, FAM13A, C12orf57, NAA20, ZNF395, HBP1, SEMA5B, DPYSL3, ME3, TSEN15, RBMS3, CBX7, PXDN, CD9, ESR1, PITPNM3, ABCC3, APLN, SGSM1, DENND2B, RASGRF2, NET1, ST6GALNAC3, SYN3, ROM1, DUSP5, DPYD, NMB, CHP2, SELENOM, CAPN5, GIMAP1, HLA-DPA1, SLC35E4, COL27A1, GIMAP7, ANKRD28, NR4A1, POLR1E, IDH1, NUP85, RASAL1, RHBDF1, MTSS1, RGS5, FANCF, DEGS2, S1PR1, HSD17B11, EPHX1, HIF3A, SOX18, LRRC8B, ZNF580, PNPLA2, ZMYND19, ASNS, CASTOR1, LSR, RPL31, GPCPD1, DDIT4, EXOC3L2, TUBB3, CLDN5, FXYD5, TNS3, KIAA1217, JADE2, COMTD1, AQP3, IGFBP3, TMEM158, SERGEF, VSIR, ZFYVE1, ACSS2, PPA1, ADAMTS6, MEX3B, COL1A2, HOMER1, PLCL1, ANKRD33B, ACKR3, HERC5, MMP24OS, TMEM88, INPP5K, RPGR, TRMT61A, HLA-DRB1, ADAMTS4, HGH1, EPS8, TMEM37, TMEM70, GALT, NMRK1, RND1, PROX1, ADIPOR2
